Paper: PMC11066158
Gene lists read by software from the paper's tables and supplementary files (Rummagene). Names were converted to human gene symbols, whatever the organism studied; row order is not kept.

Column: fendo-15-1323168.nxml-Table_2-Gene_symbol
Genes (5): NFIL3, TCF3, CKAP4, AIF1, PILRA

Column: fendo-15-1323168.nxml-Table_4-Implicated_Gene
Genes (7): IGF2BP2, ERBB4, MTNR1B, PPARGC1A, ARL15, YAP1, ADCY3
